Paper: PMC9536970
Gene lists read by software from the paper's tables and supplementary files (Rummagene). Names were converted to human gene symbols, whatever the organism studied; row order is not kept.

Column: 1281521.f1.docx-1-Unnamed_0
Caption: Table S1: similarity evaluation of 11 male flower buds (MFB) of P. tomentosa. Table S2: similarity evaluation of 11 female flower buds (FFB) of P. tomentosa. Table S3: similarity evaluation of 22 flower buds of P. tomentosa. Table S4: other compounds of the sample F4 identified by UPLC-Q-TOF/MS. Figure S1: optimization of the sample preparation: (A) optimization of the extraction solvents; (B) optimization of the sample-to-solvent ratios; (C) optimization of the extraction methods; the picture above depicts reflux extraction, while the picture below depicts ultrasonic extraction; and (D) optimization of the extraction time. Figure S2: optimization of HPLC Conditions: (A) optimization of the mobile phases: the picture on the left depicts the methanol-water of the mobile phase, and the picture on the right depicts the methanol-0.1% formic acid in the water of the mobile phase; (B) optimization of the analytical columns: the B1 is about the column of Diamonsil C18 (1), the B2 is about the column of Diamonsil C18 (2), the B3 is about the column of Diamonsil Plus C18, the B4 is about the column of Agilent 5 TC-C18 (2), and the B5 is about the column of Agilent ZORBAX SB-C18. Figure S3: the MS1 and MS2 spectrograms of the sample in the positive and negative mode: (A) the MS1 spectrogram at 3.56 min in the positive mode; (B) the MS2 spectrogram at 3.56 min in the positive mode; the source ion of MS2 is 309.0961 m/z; (C) the MS1 spectrogram in the negative mode; and (D) the MS2 spectrogram in the negative mode. Figure S4: the MS1 and MS2 spectrograms of the sample in the positive and negative mode: (A) the MS1 spectrogram at 4.01 min in the positive mode; (B) the MS2 spectrogram at 4.01 min in the positive mode; the source ion of MS2 is 291.0891 m/z; (C) the MS1 spectrogram in the negative mode; and (D) the MS2 spectrogram in the negative mode. Figure S5: the MS1 and MS2 spectrograms of the sample in the positive and negative mode: (A) the MS1 spectrogram at 7.55 min in the positive mode; (B) the MS2 spectrogram at 7.55 min in the positive mode; the source ion of MS2 is 425.1415 m/z; (C) the MS1 spectrogram in the negative mode; and (D) the MS2 spectrogram in the negative mode. Figure S6: the MS1 and MS2 spectrograms of siebolside B and sample in the positive and negative mode: (A) the MS1 spectrogram of siebolside B in the positive mode; (B) the MS2 spectrogram of siebolside B in the positive mode; the source ion of MS2 is 407.1359 m/z; (C) the MS1 spectrogram of peak No. 4 at 8.91 min in the sample in the positive mode; (D) the MS2 spectrogram of peak No. 4 at 8.91 min in the sample in the positive mode; the source ion of MS2 is 407.1313 m/z; (E) the MS1 spectrogram in the sample in the negative mode; (F) the MS2 spectrogram in the sample in the negative mode; and (G) the structure of siebolside B. Figure S7: the MS and MS/MS spectrograms of the sample in the positive and negative mode: (A) the MS spectrogram at 10.47 min in the positive mode; (B) the  [...]
Genes (9): ATP5PF, F10, F11, F2, F3, F5, F7, F8, F9
